Gene lists read by software from the paper's tables and supplementary files (Rummagene). Names were converted to human gene symbols, whatever the organism studied; row order is not kept.

Genes (18): ABL1, ETV6, JAK2, KMT2A, LMAN2, LMO1, LMO2, LYL1, MLLT10, MYB, NKX2-1, NUP98, TAL1, TAL2, TFG, TLX1, TLX3, ZC3HAV1
Column: nihms884462.nxml--Rearrangement_resulting_in_deregulated_expression_of_target_gene
Caption: sequencing data identified transcripts derived from 255 gene rearrangements in 191 (72.3%) samples (Supplementary **Table 1**)Target GeneTLX1TLX3TAL1TAL2LMO1LMO2LYL1NKX2-1HOXAMYBb. Rearrangement resulting in chimeric FusionsGeneMLLT10KMT2AABL1NUP98TFGJAK2ETV6ZC3HAV1LMAN2

Paper: PMC5535770
